Paper: PMC12209926
Source: Rummagene, which extracts columns of genes from supplementary tables. Genes are given as human symbols even where the study used another organism, and not in the table's order.

Column: mmc1.docx-1-Gene
Genes (9): GCLC, LDHA, NQO1, HIF1A, NFE2L2, GAPDH, MT-ND1, PPARGC1A, ACTB
